Paper: PMC12609919
Gene lists read by software from the paper's tables and supplementary files (Rummagene). Names were converted to human gene symbols, whatever the organism studied; row order is not kept.

Column: animals-15-03127.nxml-Table_1-Type
Genes (12): ACTB, CARTPT, YWHAZ, HMBS, POMC, CRH, NPY, CCK, AGRP, MC1R, MC4R, MC5R
